Paper: PMC10914218
Source: Rummagene, which extracts columns of genes from supplementary tables. Genes are given as human symbols even where the study used another organism, and not in the table's order.

Column: kvae001.nxml-Table_4-Gene
Genes (8): BCL11B, DCX, FEZF2, HOPX, PAX6, RPS29, SATB2, TBR1
